Paper: PMC11545393
Source: Rummagene, which extracts columns of genes from supplementary tables. Genes are given as human symbols even where the study used another organism, and not in the table's order.

Column: animals-14-03140.nxml-Table_3-Nearest_Genes
Genes (7): BEND6 COL21A1 DCDC2 DST GRM4 HCRTR2 ILRUN

Column: animals-14-03140.nxml-Table_4-Nearest_Genes
Genes (12): BTBD9 C6orf15 CAMK2A CARMIL1 CLIC5 KHDRBS2 MTCH1 NTF3 SLC17A4 SLC6A7 TRIM15 ZSCAN9
